Paper: PMC12681700
Gene lists read by software from the paper's tables and supplementary files (Rummagene). Names were converted to human gene symbols, whatever the organism studied; row order is not kept.

Column: ijbsv22p0111s2.xlsx-Senescence_related_genes-Gene_symbol
Genes (865): AAK1 ABCB1 ABCC6 ABI3 ABI3BP ACER2 ACKR1 ACLY ADCK5 AGO2 AGR2 AGT AHR AKAP4 AKR1B1 AKT1 AKT1S1 AKT3 AKTIP ALDH2 ALDOA ALKBH3 ALOX15B ANAPC1 ANLN ANXA5 APEX1 AR ARF1 ARG2 ARID1A ARID1B ARID3A ARID4B ARPC1B ARRB1 ASAH1 ASF1A ASPH ASXL2 ATF3 ATF6 ATF7IP ATG10 ATG12 ATG16L1 ATG4D ATG5 ATG7 ATM ATP6V0A2 ATP6V0C ATR ATRAID ATRX ATXN10 AURKA AURKB AXL BAG3 BAP1 BAZ1A BCL11B BCL2 BCL2L1 BCL2L2 BCL3 BCL6 BCLAF1 BECN1 BHLHE40 BIN1 BIRC5 BLK BLVRA BMI1 BMP4 BMPR2 BMS1 BNIP3L BRAF BRCA1 BRD4 BRD7 BRIP1 BTG1 BTG2 BTG3 BUB1 BUB1B CALR CAPNS1 CARF CARM1 CASP2 CAV1 CAVIN1 CBS CBX5 CBX7 CBX8 CCL2 CCN2 CCN6 CCNA2 CCNB1 CCND1 CCND3 CD28 CD34 CD40LG CD82 CDC25A CDC45 CDC6 CDC7 CDCA2 CDCA4 CDH1 CDK1 CDK18 CDK2 CDK2AP1 CDK4 CDK5 CDK5R1 CDK6 CDKN1A CDKN1B CDKN1C CDKN2A CDKN2AIP CDKN2B CEACAM1 CEBPB CEBPG CENPA CHAF1B CHD5 CHEK1 CHEK2 CHUK CIP2A CIT CKAP2 CKB CLCA2 CLPP CLSPN CLU CNOT6 CNOT6L COX5B CPEB1 CPT1C CREG1 CRISPLD2 CSNK1A1 CSNK2A1 CTH CTNNAL1 CTNNB1 CTSB CTSD CUL4B CUX1 CXCL1 CXCR2 CYB5R3 CYBB CYP26A1 DAO DDAH2 DDB1 DDB2 DDIT4 DEK DEPTOR DGCR8 DHCR24 DHRS2 DHX9 DICER1 DIDO1 DIRAS3 DKC1 DLC1 DMTF1 DNMT1 DNMT3A DNMT3B DOT1L DPP4 DPY30 DTL DUSP1 DUSP16 DUSP21 DUSP3 DUSP6 DYRK1A E2F1 E2F3 E2F7 ECT2 EEF1E1 EGFR EGLN1 EGR2 EHF EHMT2 EID3 EIF2AK2 EIF2AK3 EIF4E EIF4EBP1 EIF4G2 ELAVL1 ELOA ENDOG ENG ENO1 ENTPD7 EP300 EPAS1 EPHA3 EPHA5 EPOR ERBB2 ERCC1 ERRFI1 ERVW-1 ESPL1 ESR1 ESRRB ETS1 ETS2 ETV6 EWSR1 EZH2 FANCD2 FASN FASTK FBXO22 FBXO31 FBXO4 FBXO5 FBXW11 FDPS FERMT1 FERMT2 FGF21 FGFR1 FGFR2 FGFR3 FIS1 FLT1 FNTB FOS FOXA1 FOXD1 FOXM1 FOXO1 FOXO3 FOXO4 FOXP1 FOXP3 FOXQ1 FSCN1 FXN FXR1 G6PD GADD45G GAPDH GATA4 GDF15 GEMIN2 GGCT GJA1 GKN1 GLI1 GMNN GMPS GNG11 GNMT GPC3 GRIK2 GRK4 GRK6 GRN GRPR GRSF1 GSK3A GSK3B GTSE1 HAS1 HAUS4 HBP1 HDAC1 HDAC2 HDAC3 HDAC4 HDAC7 HELLS HEPACAM HIF1A HIPK2 HIRA HIVEP1 HJURP HK3 HMGA1 HMGA2 HMGB1 HMGB2 HMGB3 HMGCR HNRNPA1 HNRNPA3 HNRNPAB HNRNPC HNRNPD HOPX HOXA9 HRAS HS2ST1 HSF1 HSP90AA1 HSP90AB1 HSPA1A HSPA2 HSPA5 HSPA9 HSPB1 HTRA1 HYOU1 ID1 IFI16 IFNG IGFBP1 IGFBP3 IGFBP5 IGFBP7 IKBKG IL1A IL1R1 IL1RN IL24 IL6 ILF3 ILK IMMT INCENP ING1 ING2 ING5 INPP4B IRAK4 IRF1 IRF3 IRF5 IRF7 ITGB3 ITGB4 ITPK1 ITPKB ITPR1 ITPR2 ITPR3 ITSN2 JAK2 JPT1 JUN JUNB KAT5 KCNA1 KCNJ12 KDM1A KDM2B KDM4A KDM4C KDM5B KDM6B KDR KEAP1 KIF11 KIF20A KIF2C KIFC1 KL KLF4 KNDC1 KRT19 KSR2 LAMP2 LATS1 LATS2 LAYN LBR LCN2 LEO1 LGALS3 LIMA1 LIMK1 LIN52 LIN54 LIN9 LMNA LMNB1 LOX LOXL2 LPAR1 LPAR3 LRRK2 LY6D MAD1L1 MAD2L1 MAEL MAF MAGEA2 MAGOHB MAP2K1 MAP2K2 MAP2K3 MAP2K6 MAP2K7 MAP3K14 MAP3K5 MAP3K6 MAP3K7 MAP4K1 MAPK1 MAPK12 MAPK14 MAPK9 MAPKAPK5 MARCHF5 MARCKS MAST1 MATK MAVS MCAM MCL1 MCM3AP MCM7 MCRS1 MCU MDC1 MDH1 MDK MDM2 MDP1 ME1 ME2 MECP2 MED12 MEF2A MEIS2 MEN1 MEOX1 MET METTL14 MIF MINK1 MITF MKRN1 MME MMP7 MMP9 MNX1 MOB3A MORC3 MORF4L1 MOS MRTFA MRTFB MSN MST1 MT1G MTDH MTHFD2 MTOR MUC4 MUS81 MVK MVP MXD4 MYBBP1A MYBL2 MYC MYCN MYD88 MYLK NACC1 NADK NAMPT NANOG NBN NBR1 NCAPG2 NCAPH2 NDRG1 NDST2 NEDD4 NEK1 NEK2 NEK4 NEK6 NEK9 NF1 NF2 NFE2L2 NFKB2 NFKBIA NHEJ1 NINJ1 NIPA2 NLK NLRX1 NOLC1 NOTCH1 NOTCH3 NOX1 NOX4 NPM1 NQO1 NR1H2 NR2E1 NRAS NRF1 NRSN2 NSUN2 NTN4 NUAK1 NUAK2 NUDT5 NUTF2 OGG1 OGT OPA1 ORAI1 ORC1 OTX2 OXTR P2RY14 P3H1 PAK2 PAK4 PAPSS2 PARK7 PARP1 PATZ1 PAX8 PBRM1 PCGF2 PDCD10 PDCD11 PDCD4 PDGFB PDIK1L PDPK1 PDZD2 PEA15 PEBP1 PELP1 PES1 PEX19 PGR PHB1 PHB2 PHGDH PI4KB PIK3C2A PIK3CA PIK3R5 PIM1 PIN1 PINK1 PINX1 PIR PITX1 PLA2G2A PLA2R1 PLD2 PLK1 PML PMVK PNPT1 PON1 POT1 POU3F1 POU5F1 PPARG PPARGC1A PPIB PPM1B PPM1D PPP1R13B PPP2R1A PPP2R5A PRKAA2 PRKCD PRKCH PRKD1 PRKD2 PRKDC PRKN PRMT1 PRMT6 PRODH PROX1 PRPF19 PSMA2 PSMA5 PSMB1 PSMB5 PSMD14 PTEN PTGS2 PTK2 PTPN1 PTPN6 PTTG1 PURB PYGL RACGAP1 RACK1 RAD21 RAD23B RAD51C RAF1 RAN RANBP9 RAP1GAP RAPGEF4 RARB RASSF1 RASSF4 RASSF5 RB1 RBBP4 RBL1 RBL2 RBM38 RBM39 RBP1 RBP2 RBPJ RBX1 RCC1 RECK RECQL4 RELA RELB RHOA RNASEH2A RNASEH2B RNASEL ROMO1 RPL11 RPS14 RPS6KB1 RPS9 RPTOR RRAD RRAS2 RRM1 RRM2 RRM2B RRP8 RTN4 RUNX1 RUVBL2 S100A6 SALL1 SAMHD1 SAT2 SDC1 SELENBP1 SELENOH SENP1 SENP7 SERPINB2 SERPINE1 SETD1A SFN SFRP1 SGK1 SIAH1 SIK1 SIN3B SIRT1 SIRT2 SIRT3 SIRT6 SIRT7 SIX1 SIX6 SKP2 SLC13A3 SLC16A7 SLC25A5 SLC31A2 SLC52A1 SLC5A2 SMAD1 SMAD2 SMAD3 SMAD5 SMAD6 SMARCA2 SMARCA4 SMARCB1 SMARCD1 SMC1A SMC2 SMG1 SMURF2 SNAI1 SOCS1 SOD1 SOD2 SORBS2 SOX1 SOX2 SOX4 SOX5 SP1 SPAG9 SPARC SPHK1 SPI1 SPIN1 SPOP SRC SREBF1 SRF SRSF1 SRSF2 SRSF3 SSX2 STAG2 STAT1 STAT3 STAT5A STAT5B STAT6 STIM1 STK32C STK4 STK40 STN1 STUB1 SUMO2 SUMO3 SUPT5H SUV39H1 SUZ12 SYK SYT1 SYT7 TACC3 TAGLN TBK1 TBPL1 TBX2 TBX3 TEAD1 TEAD4 TERF2 TERT TFDP1 TFG TGFB1I1 TGFB2 TGFBI TGFBR1 TGFBR2 THRB TIGAR TIMELESS TLR10 TLR2 TLR3 TLR4 TLR8 TMEM9B TNFSF13 TNFSF15 TOM1 TOP1 TOP3A TOPBP1 TP53 TP53BP1 TP53BP2 TP53I3 TP53INP1 TP63 TPP1 TPR TPX2 TRA2B TRDMT1 TRIM28 TRPM7 TRPM8 TRRAP TSC22D1 TTK TWIST1 TWIST2 TXN TXNIP TYK2 TYMS UBE2C UBE2I UBE2N UBE2V1 UBE2V2 UBE3A UBTD1 UHRF1 ULK3 USP1 USP28 UTP6 VCAN VDR VEGFA VENTX WEE1 WIF1 WIPI1 WNT16 WNT2 WNT5A WNT7B WRN WSB1 WT1 WWP1 XAF1 XIAP XPC XPO1 YAP1 YBX1 YEATS4 YPEL3 YWHAB YWHAZ YY1 ZCCHC10 ZDHHC3 ZEB1 ZFP36 ZFX ZMAT3 ZMPSTE24 ZMYND11 ZNF148 ZNF207 ZNF217

Column: ijbsv22p0111s4.csv--Related-proteins
Genes (317): ACAP1 ACSS3 ADAMTS15 ADGRG5 ANGPT1 ANKRD44 APOL3 ARGLU1 ARHGAP15 ARHGAP25 ARHGAP30 ARID1A ARID4A ARID4B ATM BANK1 BANP BICRA BIVM-ERCC5 BOD1L1 BRD3 BRD4 BRD9 BTLA C16orf54 C3orf38 CARD8 CASS4 CCDC82 CCL5 CD163L1 CD19 CD2 CD247 CD37 CD3D CD3E CD3G CD48 CD5 CD6 CD7 CD79A CD8A CDK3 CDKN1B CDKN2AIP CELF2 CENPB CENPC CEP135 CEP192 CEP250 CEP97 CGGBP1 CHAMP1 CIC CLASRP CPSF6 CR2 CREBBP CREBRF CRTC2 CTDSPL2 CXXC1 CXXC5 DCLRE1C DEK DENND1C DMAP1 DNAJC8 DOCK8 DOK2 DSN1 ECSCR EHMT2 EMSY ENGASE EP400 ETS1 FAM204A FCHSD2 FFAR4 FGD2 FNBP1 GAB3 GABPA GABPB1 GIMAP4 GIMAP7 GIMAP8 GMEB1 GPATCH8 GRAP2 GZMH GZMK GZMM H2AC19 H2AX H2AZ1 H2BC17 H2BC5 HCFC1 HDGFL2 HLA-DOB HMGB2 HMGN1 HMGN2 HMGN4 HNRNPA0 HNRNPA2B1 HNRNPA3 HNRNPD HNRNPM HSFX4 IKZF2 IL16 ING3 INPP4A IRF2 IRF4 JADE2 KAT2B KAT7 KAT8 KCNT1 KIAA1143 KMT5B LAIR1 LCK LIMD2 LIME1 LMNB1 MAP4K1 MAX MAZ MBD1 MBIP MECP2 MEN1 METTL3 MIER1 MPEG1 MPND MS4A1 MSL2 MYPOP N4BP2L2 NAAA NCBP3 NCOR1 NFATC2 NFIA NIN NR2C2 ODF2 OLIG2 P2RX1 PAX8 PCGF5 PCIF1 PCNP PCNT PDCD7 PDS5B PHF21A PKN1 PKNOX1 PLA2G2D PLEKHJ1 PLEKHO1 PNISR POLR2A POT1 POU2F2 POU3F3 PRKD2 PRR12 PSIP1 PTMA PTPN7 PTPRCAP PYHIN1 QRICH1 RAB37 RAD21 RAF1 RAG1 RASAL3 RBM10 RBM5 RBM6 RBPJ RCOR3 RCSD1 RFX1 RFX5 RHOH RING1 RNF130 RPA1 RPE65 RUNX3 SAFB SAMD1 SAP130 SCAF1 SCAF4 SCAF8 SCN7A SELENOH SENP6 SEPTIN1 SET SETD1A SETD1B SETD5 SETX SFPQ SFSWAP SFTPD SH2D1A SH2D2A SIN3A SIRT1 SIT1 SKA3 SKAP1 SLAMF6 SLC9A9 SLTM SLU7 SMAP2 SMARCA2 SMARCAL1 SMARCC2 SMARCE1 SMC1A SMC3 SMC5 SMC6 SMCO4 SOX5 SP1 SP140 SP2 SP4 SPEN SPI1 SPICE1 SRCAP SRRT STAG1 SUPT7L TADA3 TAF4 TAF5 TASOR TATDN2 TBC1D31 TBPL2 TBX21 TBX5 TCEA2 TCEANC2 TERF2 TERF2IP THYN1 TLE3 TLE5 TNRC6C TNS2 TOX2 TRIM41 TRRAP TSHZ1 TUT4 UIMC1 UNK USF1 USP21 VAMP2 VEGFD VEZF1 WDFY4 WIPF1 YEATS4 YY1 ZAP70 ZBTB1 ZBTB14 ZBTB24 ZBTB25 ZBTB40 ZC3H12D ZC3H13 ZC3H18 ZC3H4 ZEB2 ZKSCAN4 ZNF121 ZNF132 ZNF143 ZNF148 ZNF267 ZNF276 ZNF446 ZNF501 ZNF526 ZNF581 ZNF628 ZNF705B ZNF705G ZNF738 ZNF740 ZNF808 ZRANB3
